Gene lists read by software from the paper's tables and supplementary files (Rummagene). Names were converted to human gene symbols, whatever the organism studied; row order is not kept.

Genes (1323): CCDC92B NMRK2 FERMT1 MCRIP1 ISG20 ZBTB21 ARLN TMEM54 ACE SYT2 EID1 SOX2 ZBTB49 MFSD2A GAB3 TMEM266 ACAP1 GADD45A ZFAND2A PER3 EIF5 FOSL1 TNFRSF10D NOG TMEM187 CSNK2A3 ANTKMT INAFM2 CCDC89 LY6K HLA-DOB CCND1 SPRY2 SLC19A3 TMEM79 CARMIL2 MAP7 SPATA18 HOXB8 CALCRL FBN2 RAB39A OSGEPL1 PET117 PARD6G SMOC1 OCEL1 AKIRIN2 ZSWIM4 SPOCK3 ADAM11 MISFA GPRC5B CCDC3 HOPX SCN4B CCN2 ZNF396 ACCS ULK1 HAS2 CHMP4C GCNA PPM1J KIT PEA15 WNT5A KREMEN2 BDH1 PRDM13 LENG9 FHL2 HES4 AHRR ZNF423 TYSND1 HOXB13 GCLM LY6G6D MAB21L1 DCAF4L1 MED10 RXRG MTHFD2 VCF2 GADD45G BBC3 CRPPA CFHR1 NTMT2 SLC16A3 KLHDC7B ARHGAP33 NPTX1 RFXAP CLN5 NFKBIZ SERTM1 BOK DAAM2 MSRB2 INHBE ANAPC15 FRZB BHLHE41 FGFR2 FCRLB FOXF2 GDPGP1 SOCS1 H4C11 HTRA3 ATP6V0E2 YPEL5 CYP4V2 LRATD2 SP4 AKNA SAMD11 LYG2 LRRC8E ZNF713 SLC9A3 STMN2 ANKRD1 LIPA RIOK3 LRRC3 NEU1 IFI44L LOC102724334 PDE1A DEDD2 BMF ABHD14B TBX6 KBTBD3 JUN MRAP2 FERMT3 ADAMTS6 SPINK5 ZSCAN18 CCR10 SFRP1 KIAA0408 AARD SKIDA1 AIFM2 KCNN1 SAT1 GALK1 NQO1 NRN1 GALNT12 SOCS3 TMEM271 NPIPB5 C17orf100 GADD45B BAHCC1 SAXO2 LRIG3 IQGAP3 CPA4 ADM2 JDP2 JCAD BRF2 OCA2 EGR3 TEAD3 MESP2 EDA2R SULF2 RTN4RL1 SLC2A10 MBOAT1 BTD FGF18 FGF12 EPHB1 MT2A ZNF599 TXNRD1 HLA-DRB1 FBLL1 ELF1 KIAA1217 SLC8B1 ROBO2 PRAC2 FBXL22 TRIM45 FGF9 DCLRE1A TBXAS1 RASL11A HLX EPHA3 RNF207 DMAC1 SLC30A10 NAGS GAB2 NHS SLC27A3 CYP2E1 GTF2H5 PTPRM PRIMA1 HAGHL RGS9BP C7orf78 IL21R TMED7-TICAM2 PON2 LURAP1L MAFF RFPL2 ARHGAP24 PCDH7 PPARGC1A CNTNAP2 MBLAC2 MMP23B MAP1B FLRT3 CFAP65 FBLIM1 CNTD1 SERTAD4 GJA3 LRRC24 KYAT1 BACH2 MN1 CKS1B FAM167A HPGD SYF2 ABHD8 SPRED2 MAP2K6 MBLAC1 MARVELD3 GLIS3 SLC26A11 TMEM53 NIBAN1 TGFB1I1 PEX11G ATG16L2 RHEBL1 SMKR1 BRINP3 ZNF582 PTCH1 GARRE1 ARAP3 SCARA5 ICAM3 ZNF467 NEB LRRC17 AAK1 RAB20 EBF2 HCFC1R1 KCNIP3 PTPRD KIN BLOC1S4 SLC4A4 CNFN MMP9 NFASC SYT14 BICC1 ADRB2 OLFML2B TBX19 BCKDHB LY6G6F-LY6G6D UTF1 MAP3K8 NR4A1 COLEC12 MZF1 CRIP3 SACK1G FZD10 NFKB2 GPD1L LETM2 PHF21B TEKT2 ISL1 H4C12 ENTREP1 ATF5 GTPBP2 ELFN1 DYNLT2 CHCHD10 TNRC18 MIMS2 SF3A2 VILL KIAA1549L HAPSTR2 SIX1 RBAK-RBAKDN CLU CTH FAM241B AMIGO2 PRX CBX8 GLB1L3 CITED4 TGM2 ZNF540 SF3B5 STC1 TSSK6 NMI ATOSA AHNAK2 ZDBF2 PAX1 NIPSNAP3A STYK1 PYROXD2 APLN MAFB ZNF473 FLNA PRXL2B TRAIP ALX1 MATN1 TRIAP1 DHRS11 ZSWIM8 CSRNP3 DRC12 MARVELD1 ARHGEF10L MYOM2 TMEM250 WTIP DUSP5 ELFN2 DEPP1 PXDC1 RSPH4A KCNH2 TCAF2 CPEB1 CA8 SLC8A1 MGAT5B LRIF1 C19orf73 FOS BRAP ITIH4 TMEM177 NKD1 UBC PTAFR LRP2 GEM KITLG SAGE1 BEST1 EPCAM PVR FITM2 ACHE TLCD1 WNT5B TSPAN7 H2BC12L TMEM106A NAT14 LHPP AREG TRIB2 HPCAL4 PLCB2 SYN1 FZD8 EYA1 MAFG CLDND2 BIK LIN7A TRIQK ABCD1 RTL8A SAMD5 DNPH1 SPRY1 LSR TSNAXIP1 FILIP1L SLC7A2 ADSS1 NAALAD2 GPT2 EVA1A MAP3K14 C3orf80 TES ELL3 LAMA4 FAT3 KDM6A MLH3 BTN3A1 TBXA2R SLC16A6 OPTN HBEGF ZNF25 ATP10D NR5A2 CTSO SYT6 FAM81A NRG4 KCNQ4 RIPOR2 FAS CMC4 AP3B2 LRFN1 BCO2 UBALD2 NACAD SLC25A11 ATOH1 FRMD3 KHDC1 UGT3A2 TNFRSF12A NPIPB12 BHLHA15 AGRN DEPTOR GP1BB RASSF5 KRTAP19-5 ZNF408 SDHAF3 CHIC2 GLI1 PCBP4 ABHD14A PHF1 ANKRD37 FAM13C SSTR2 SPRYD4 SCNN1D IL11 KCNQ2 ZNF239 KLF15 MTCL3 DENND1C OLIG1 SLC25A10 CHD5 DNASE1L1 PBXIP1 SAMD13 FRK FAM217B ADGRL3 MAGEF1 RPRML FAM24B KNDC1 RTL8C HES5 MID1 NOVA2 BRD8 C7orf25 CARS1 RELB SEMA3G PAQR6 RBFOX3 HBQ1 KCNMB4 C19orf81 TESK1 TRAPPC6A MLC1 TTC17 MAP2 SIM1 ITPKB FCHSD1 NPTX2 GPM6A CRYM FAM149B1 LGALS3BP H2AZ1 SPC24 HSP90AA1 ADAMTSL4 ATG9B RILP ARHGAP28 TPRA1 HMOX1 H2AC12 ANXA3 LMOD1 ZFAND3 ST3GAL5 PLPP4 DUSP1 SLC13A4 MEIOC POLR3C ZNF841 CHAC1 PCDH10 MT1F CHRNA10 ABCG1 ANK1 G0S2 CBARP TMBIM1 BPHL GNG11 MICB LUM CNOT4 ICAM4 FGF11 CCDC78 LPAR3 H2BC5 MEOX1 CRMP1 SEMA6D CDA GRIP2 FOSB KCNA3 TTLL7 CTF1 FBXO36 SCN3B BST2 SLC1A3 NBPF12 STMN3 FYRD1 ZIC3 SP9 PSAT1 ANXA1 LPCAT4 MAPK4 KLF4 RFX3 ODAD3 TPH1 RARB TFAP2A STC2 CACNA1D LSMEM1 ENHO DHFR2 OSGIN1 RGMA NPIPA7 CYBA MDGA1 CTXN1 PBX1 TMEM158 C17orf113 RELT SLC2A12 RARG MFSD6 CCDC121 RASD1 GPRC5A SLC38A1 B3GNT4 RGS4 H2AJ RUNX1 PSMB10 SLC1A4 TMEM276 PLCXD1 GPR3 FAM219A ARK2C HSD11B1L PPP1R3G RSAD1 SAMD14 EIF4EBP3 HERPUD1 AGPAT1 KCNT2 ZNF160 TPK1 KRT222 COL13A1 NREP DUSP8 KDM1B CSPG5 FZD4 DDIT3 PDZD7 ZFHX4 SMAD6 RGS20 DDR2 RAB26 LRRC20 TRNP1 GMEB1 MMP24OS CHGA CCDC102B ABCC6 DNAJC1 HMGN3 AMER1 ZCCHC24 SLC38A7 SLC16A2 IL6R N4BP2L1 SPSB3 HSPA1A ACTA2 ASXL3 INHBA CPT1C GPR85 SCAND1 NR2F1 ST6GALNAC5 SLC1A1 TMEM117 NUPR1 AMOT HES6 REM2 ENPP2 RASGRF2 COL6A3 KHDRBS3 BCL11B P4HA2 UFSP1 TRPC3 SMTNL2 MAPK11 LRRTM4 HSPH1 VAMP1 TRIM65 C10orf95 TMEM129 GM2A KCNJ12 TMEM74 DPM3 FREM2 ARHGDIA ATP8B3 SLC9A2 NOL4 LMNTD2 ANXA2R MIEN1 S1PR1 YPEL3 PGAP3 TXNIP DAGLA DDIT4 SORBS1 BCHE ARHGEF2 EPHA4 CCDC71L AMBN METRN BBS2 SULT4A1 SCN2A BCAS1 SLC39A10 UPF3B HSPB8 VWDE NPIPB4 SDC2 FAM78A TIPARP SPATA17 CCDC180 LRFN5 H1-10 SOX21 NRG2 CFAP210 CEBPB YPEL2 REEP6 KCMF1 PCDH18 CCDC40 BMP6 IGFBP5 MICAL2 ASNS KRTAP19-1 B9D1 CALCB MTARC1 ACTA1 PDZD2 ELOVL6 DOCK6 C16orf46 SH2B3 H2AC25 CDH1 HOXA13 GDF6 ZNF329 UNC5C LMCD1 PI15 SAC3D1 ISYNA1 TMEM255A MGST1 UBR4 EXOC1L KCNK9 PDZRN3 CILP2 CRYAB KCNB2 MME NTN4 KCTD12 ZSCAN31 ZNF580 UQCR10 CIRSR TPTEP2-CSNK1E CNTN1 SRD5A3 MMP10 N4BP3 SDK2 C8orf82 RAMP1 NAA80 SLC27A5 CYP1A1 MRTFA ESRRB AKAP19 ZNF460 SORL1 OGDH TTLL1 XRCC3 EPHA7 NME3 TTK POU3F1 CXXC4 SECTM1 KLHL24 SLC7A11 TRAPPC2B CYP1B1 PIK3R3 FAM221A MKRN3 ARFGEF3 FADS2 ABHD4 DLX1 SEPTIN1 SMIM45 VEGFA FGFR3 TMEM100 C1GALT1C1 MOK MAN1C1 RENBP NEURL1B DBI SEC14L2 TEX22 NUDT10 ATP2A3 KSR2 MTHFD2L KCNJ15 ATP5MC1 PPP1R3E H1-0 NEUROG2 TMEM154 PPP1R14A TAX1BP1 MAP3K15 WSCD1 OLFM2 VLDLR MED15 CA2 CHORDC1 DUSP16 HTR1D SPIN2B SHISAL2B TLL2 UNC5A ANKS1B UNCX FMN2 RASA3 LYSET TMT1A ZNF470 FRY H2BC26 LIPT2 QPRT SNCG POC5 FNDC5 CCDC170 NYAP1 CDON DDIT4L ZFP36 BICDL1 SORBS2 PCK2 PLEKHA2 MTLN ZBED8 SLC12A4 RUNX1T1 CORT FBXO41 GLIPR1 FTCDNL1 PITPNM3 SCO2 DTD2 RASL10A ENDOG ADI1 SHISA3 TLX3 CCDC191 FNDC10 IFIT1 KIF26B HSPG2 PLA2G4C GMPR CLK3 VWCE GNG2 FAM222A RAB25 H2BC11 FLNC SP140L VCAN GALNT18 IRS4 SPON2 ZDHHC11 GABARAPL1 TSPAN18 PPP1R16B SLC3A2 SPATA1 SMIM10L2B DDN FTCD CITED2 RTL8B SOX4 B4GAT1 SCD NRXN3 GALR2 KCNMA1 CFAP53 HLA-DPA1 PREX2 PHLDB2 TMC7 TICAM2 MEX3B ST6GALNAC3 NEFL PIGW PITPNM2 PRKG2 EEF1AKMT1 BRSK1 LRRC46 ANO4 NTNG2 TECTA ZBTB7C H4C14 LIMA1 TM7SF2 RET CACNB1 FOXN4 SLITRK5 SLCO5A1 SESN2 IQCB1 CCDC7 SLC6A9 SYNJ2 DNAJC2 DKK1 MAFA GGACT ZCWPW1 TRERF1 AMOTL2 ZFYVE1 BAG3 ZC2HC1C SLC7A3 TENM4 PLAC1 DHCR24 CEBPG ARC LCAT FOSL2 TEX15 SHISA2 FMNL1 FSCN1 HTR6 TAC1 SFT2D3 SESN3 MT1X DACH1 STEAP3 SLC7A7 GUCY1A1 TEX14 COL2A1 HMX3 PAQR4 ARRDC3 RIN2 ENO2 SLC35G2 HEY1 PLGLB1 FAM43B SPTB ETV4 STS MRI1 POU3F2 PKIA MECOM LGR4 SAMD9 CLMB GCC1 CNBD2 PRKAR2B FKBP7 IGFLR1 DBP CD44 ETV1 TRAM1L1 D2HGDH TICAM1 ALKAL1 H4C15 LGR5 LAT GPR37 CCN1 ST3GAL1 HLA-DMB MSX2 LDOC1 H3C10 FXYD6 SSPN RNF128 PFN2 KCNG3 ALDH1B1 GTF2IRD2B TNFRSF19 FIBIN RASSF4 ZNF385B IFT70B DUSP4 H2AC6 SOX5 EZH2 ANKRD11 SLU7 ODAD2 ELF4 LAMA3 CRACR2B APOLTP SOSTDC1 MAF DLC1 VASH2 VIPR1 KLF2 TMEM220 PKNOX2 H2BC12 SEMA3C CYP3A4 UTRN ITGA8 ANG TNFRSF13C FBXL7 DNAJB9 ZNF880 ASIC1 UPP1 CDC25C LGALS3 LATS2 P2RY1 MAFK ZNF707 GPRIN3 BEND7 CABLES1 UNKL GSTM4 CYP26A1 MANSC1 LZTS1 LFNG ARHGDIG GAL3ST1 ANKRD7 SLC9A5 COMMD3-BMI1 KRTAP21-2 PCOLCE SLC16A7 ZDHHC22 LOXL1 MATK NCALD JAKMIP1 THPO ULBP1 SMOX EIF4EBP1 FOXA3 JMJD1C GASK1A GARIN1A GCNT1 TTC39A KBTBD6 GREB1 MARCKSL1 EID3 ENDOD1 NRARP SLC4A3 CGA ST8SIA4 S1PR5 BSPRY AP1M2 TMSB10 SLCO6A1 VAV3 GEMIN6 GKAP1 SMIM30 DNAJC15 DHRS3 CEP162 HSD17B8 TARBP1 CLVS2 TMEM14A IFRD1 AKR7A3 KIF1A PTPN18 KLHL41 AMACR SLC44A1 TMEM217 SWSAP1 MYB TDRD12 DEF6 ADAMTSL5 EFEMP1 STUM TMEM37 HSPA1B GAS1 DLG2 PAQR8 ZSCAN20 POLR2L EPHA8 ZFAND5 NOTUM NPIPA8 ADRA2C SLC7A1 PAG1 EEPD1 LMO7 TSPAN12 CLEC11A CSRNP1 ZNF704 ZNF341 TCEAL8 PLK3 RIMS2 ZNF853 FOXL1 MAGED1 CACNB4 DCLK1 FN3K NR3C2 SHISA4 HAND1 TAS2R4 KIF6 CFAP69 CHSY3 FMC1 PHACTR3 CNN1 ESRRG ZCCHC8 TCP10L TMTC4 CCDC85B TMEM80 ZCCHC4 PCYT1B PAX2 CREBRF UBE2D4 SOX3 ZXDB C11orf71 HBP1 KCNJ4 PEX39 PTGER2 GNRH1 EDNRA ZNF365 COA3 TRIB3 GDF11 RYR2 DNAJB1 ABTB3 SMIM10 LDHA OLFML2A ENTPD5 IGSF21 C8orf34 PRELID3A SMIM10L2A NFKBIB THSD7A BTN3A2 GATD1 DHRS2 NANOS1 DPYSL2 SLC33A2 SCN9A ETV5 SMIM43 MAML3 MAGEE1 INSIG1 ANKRD63 TMEM145 IDH1 PCDH9 C11orf68 C1QTNF6 VSIG10L PADI2 MYO5B PODXL DRC2 ADAMTS15 ABTB1 AMHR2 TCIM UTS2 ATF3 EGR1 AQP11 ASB13 PYCR3 NAXE PPP1R15A GJB7 CHRD SOX12 SYBU CIART BTBD8 KDM6B NATD1 ZNF883 INSC TMT1B NUDT8 IL15RA PTGS2 BBS10 ARHGEF19 KCNK15 HOXB5 CCNB1IP1 DCHS1 DPF3 OVGP1 SULF1 HSPA8 HSPA6 PLGRKT NCBP2AS2 CELF3 RAPGEF3 INSM1 CDHR3 H1-3 NID2 PLPP7 TUFT1 C11orf96 EMILIN2 VASH1 ANKLE1 TXNL4B COL5A1 TP53I3 KHK THEM6 ZNF488 INKA1 IDNK TNS3 DCT ADAMTS7 RAB3A CD70 JPH1 ATP1B2 COL5A2 SLC25A48 RBKS LYPD1 DNAJB4 DTWD2 SRGAP3
Column: media-2.xlsx-27a-Fig_6D-I_Sup_Fig_11-DEGs-Unnamed_6

Paper: PMC13405185
